Paper: PMC12154489
Gene lists read by software from the paper's tables and supplementary files (Rummagene). Names were converted to human gene symbols, whatever the organism studied; row order is not kept.

Column: cells-14-00832.nxml-Table_2-Genes
Genes (12): BAX CCND1 DDX4 DISC1 GLIS1 KIT LDHA LDHB POU5F1 SOX5 STRA8 TIMP3
